Paper: PMC5570092
Gene lists read by software from the paper's tables and supplementary files (Rummagene). Names were converted to human gene symbols, whatever the organism studied; row order is not kept.

Column: gkx477_supp.docx-0-ENSG00000166793; gkx477_supp.docx-0-YPEL4
Caption: Hrp38/hnRNP A1 did not alter TBPH expression levels directly as determined by Western blot (**Supplementary Figure S1**)  Click here for additional data file
Genes (40): ALS2CL, ARMH1, BLVRB, CAPG, CCDC191, CD83, CFAP276, CFAP43, CFP, CYP2E1, ELAPOR1, FOS, FOSB, GDF15, GPNMB, H3C4, HLA-DOB, HRK, HTRA1, ICAM1, IL32, IL6R, KLHDC7B, MEIG1, MOCOS, MROH7, MVP, MYOZ1, PLA2G4C, PLAU, PPIC, PROM2, PTPN6, SHTN1, SLC6A12, SLFN5, STXBP2, TLR7, TNF, TNFRSF9

Column: gkx477_supp.docx-1-ENSG00000135842
Caption: Hrp38/hnRNP A1 did not alter TBPH expression levels directly as determined by Western blot (**Supplementary Figure S1**)  Click here for additional data file
Genes (39): ACHE, ADGRG1, AKAP4, BIRC3, CAMK2A, CAPN13, CDKN1A, CELF5, COL11A2, COL6A5, CSAG3, CTSS, DNAH1, FRAT1, GRB10, HRH1, IMPG2, IRAG2, IRAK2, IRF6, JAG1, KLF4, LCA5L, LRRIQ1, MYEOV, NFATC2, NHLH1, NLGN3, OSGIN1, PATL2, PIWIL2, PSMB9, RBM47, RELB, SERPINE1, STX3, TCHH, TNFAIP3, VEGFD

Column: gkx477_supp.docx-1-FAM129A
Caption: Hrp38/hnRNP A1 did not alter TBPH expression levels directly as determined by Western blot (**Supplementary Figure S1**)  Click here for additional data file
Genes (38): ACHE, ADGRG1, AKAP4, BIRC3, CAMK2A, CAPN13, CDKN1A, CELF5, COL11A2, COL6A5, CTSS, DNAH1, FRAT1, GRB10, HRH1, IMPG2, IRAG2, IRAK2, IRF6, JAG1, KLF4, LCA5L, LRRIQ1, MYEOV, NFATC2, NHLH1, NLGN3, OSGIN1, PATL2, PIWIL2, PSMB9, RBM47, RELB, SERPINE1, STX3, TCHH, TNFAIP3, VEGFD

Column: gkx477_supp.docx-1-ENSG00000231789
Caption: Hrp38/hnRNP A1 did not alter TBPH expression levels directly as determined by Western blot (**Supplementary Figure S1**)  Click here for additional data file
Genes (25): ABCA1, ADCYAP1R1, ANP32D, AP1M2, CARTPT, CGN, CNDP2, GNG3, IGF2, IGSF21, MECOM, MFAP4, MTCL3, MTUS2, PKN1, PPL, PTGER1, RHBG, S1PR1, SEPTIN14, SLITRK5, SMTNL2, SP7, USP13, ZC3H12D

Column: gkx477_supp.docx-1-RP11-558F24_4
Caption: Hrp38/hnRNP A1 did not alter TBPH expression levels directly as determined by Western blot (**Supplementary Figure S1**)  Click here for additional data file
Genes (26): ABCA1, ADCYAP1R1, ANP32D, AP1M2, CARTPT, CGN, CNDP2, GNG3, IGF2, IGSF21, MECOM, MFAP4, MTCL3, MTUS2, PKN1, PPL, PTGER1, RHBG, S1PR1, S1PR2, SEPTIN14, SLITRK5, SMTNL2, SP7, USP13, ZC3H12D

Column: gkx477_supp.docx-2-ENSG00000228135
Caption: Hrp38/hnRNP A1 did not alter TBPH expression levels directly as determined by Western blot (**Supplementary Figure S1**)  Click here for additional data file
Genes (149): ACHE, ADCY10, ADHFE1, AKAP3, ALDH8A1, ALS2CL, ANKRD24, AOC2, AOC3, ARMH1, ATP5MF-PTCD1, B3GALT2, BLVRB, BMF, C1S, C6orf52, C9orf43, CA14, CACNA1G, CAPG, CAPN13, CCDC200, CCDC81, CD14, CD83, CELF5, CFAP251, CFAP276, CFAP43, CFAP70, CMYA5, COL11A2, COX8C, CYP1A1, DLX2, DNAH12, DNAH3, DNAH6, DNAI1, DNAI4, DNAJC5G, EFNA3, ELAPOR1, EPCAM, EPS8, ERVFRD-1, FAM111A, FAM131B, FAM229A, FILIP1, FOS, FOSB, GLT8D2, GPNMB, GPR35, GPR50, GRM1, GRM8, H2BC18, H2BC26, H2BC4, H3C4, H4C16, H4C8, HAP1, HLA-B, HLA-DOB, HPX, HRH1, ICAM1, IFI27, IGBP1C, IL23A, IL6R, IMPG2, IRAG2, ITPKB, KCNJ4, LCA5L, LEFTY1, LONRF3, LRP1B, LRP2BP, LRRC66, LRRN1, LTBP2, MEIG1, MOCOS, MTTP, MYCBPAP, MYH7B, MYO15A, MYO1H, NAT16, NEK10, NEK11, NFATC2, NHLH1, NKX3-1, NLRC4, NPC1L1, NPTX1, NPTX2, NR4A3, OVGP1, PARP8, PATL2, PIWIL2, PLA2G4C, PLCL1, PLIN5, PODNL1, PROM2, PSMB9, PTPN6, QPCT, RBM47, RND1, SAMD9, SAXO2, SCN11A, SHTN1, SLC10A5, SLC12A1, SLFN5, SPEF2, SPMIP1, SRGAP3, STX3, SYTL2, SYTL5, TEX14, TNF, TNFAIP3, TNFRSF9, TNXB, TRIM54, TRMT9B, TTC21A, TUBA4A, TXLNB, UBA7, UCN, VEGFD, WAS, WNT10A, YPEL4, ZC3H12D, ZNF154

Column: gkx477_supp.docx-2-LINC01494
Caption: Hrp38/hnRNP A1 did not alter TBPH expression levels directly as determined by Western blot (**Supplementary Figure S1**)  Click here for additional data file
Genes (146): ACHE, ADCY10, ADHFE1, AKAP3, ALDH8A1, ALS2CL, ANKRD24, AOC2, AOC3, ARMH1, ATP5MF-PTCD1, B3GALT2, BLVRB, BMF, C1S, C6orf52, C9orf43, CA14, CACNA1G, CAPG, CAPN13, CCDC200, CCDC81, CD14, CD83, CELF5, CFAP251, CFAP276, CFAP43, CFAP70, CMYA5, COL11A2, COX8C, CYP1A1, DLX2, DNAH12, DNAH3, DNAH6, DNAI1, DNAI4, DNAJC5G, EFNA3, ELAPOR1, EPCAM, EPS8, ERVFRD-1, FAM111A, FAM131B, FAM229A, FILIP1, FOS, FOSB, GLT8D2, GPNMB, GPR35, GPR50, GRM1, GRM8, H2BC18, H2BC26, H3C4, H4C16, H4C8, HAP1, HLA-B, HLA-DOB, HPX, HRH1, ICAM1, IFI27, IL23A, IL6R, IMPG2, IRAG2, ITPKB, KCNJ4, LCA5L, LEFTY1, LONRF3, LRP1B, LRP2BP, LRRC66, LRRN1, LTBP2, MEIG1, MOCOS, MTTP, MYCBPAP, MYH7B, MYO15A, MYO1H, NAT16, NEK10, NEK11, NFATC2, NHLH1, NKX3-1, NLRC4, NPC1L1, NPTX1, NPTX2, NR4A3, OVGP1, PARP8, PATL2, PIWIL2, PLA2G4C, PLCL1, PLIN5, PODNL1, PROM2, PSMB9, PTPN6, QPCT, RBM47, RND1, SAMD9, SAXO2, SCN11A, SHTN1, SLC10A5, SLC12A1, SLFN5, SPEF2, SRGAP3, STX3, SYTL2, SYTL5, TEX14, TNF, TNFAIP3, TNFRSF9, TNXB, TRIM54, TRMT9B, TTC21A, TUBA4A, TXLNB, UBA7, UCN, VEGFD, WAS, WNT10A, YPEL4, ZC3H12D, ZNF154

Column: gkx477_supp.docx-2-ENSG00000207445; gkx477_supp.docx-2-SNORD15B
Caption: Hrp38/hnRNP A1 did not alter TBPH expression levels directly as determined by Western blot (**Supplementary Figure S1**)  Click here for additional data file
Genes (160): ABCC9, ACTL8, ADAMTS14, ADGRA2, ADM5, ADORA1, AJAP1, AMOT, AMPD3, AQP11, AQP6, ARHGAP36, ARHGEF10L, ARL2BP, ASS1, B3GNT7, BEND4, BOD1L2, BST1, C10orf90, C17orf58, C1R, CALHM2, CBFB, CBLN2, CCDC3, CD74, CDH7, CHAT, CORIN, CRIP3, CTSH, CYB561D2, CYTL1, DAZAP1, DBH, DEPDC4, DGKG, DPT, DTWD2, EMID1, EPHA10, FAM163B, FAM181B, FCMR, FLRT1, GALNT8, GLDN, GLYCTK, GPBAR1, GPRC5C, GPSM3, GRAMD2B, HEBP2, HNRNPUL1, HTR3A, IGF2, IGSF21, IL17RD, IL2RB, INAVA, ITGA9, ITGB4, KCNAB1, KCNG1, KCNH1, KCNK1, KLHL35, KLK2, KRT17, LBR, LCN1, LDLRAD2, LDLRAP1, LFNG, LPAR3, LRRC75A, MAN1C1, MAP2K6, MAP7D2, MFAP4, MLKL, MMP28, MRGPRF, MTUS2, MYBPC3, NCS1, NRROS, NTAQ1, NUDT8, OGFOD3, P2RY2, PACSIN1, PACSIN3, PARD6G, PCDHA1, PCDHA4, PCDHB13, PDGFRL, PDIK1L, PGM1, PHYHIP, PKP2, PLA2G3, PLD5, PPP1R16B, PPP2R2B, PRIMA1, PRR11, PYCARD, RAB42, RALGPS1, RASSF7, RD3, RGS10, RHBG, RHOV, RILPL2, RIN1, RTL1, S100A16, S1PR1, SARS2, SCN2B, SCN4B, SEMA3F, SEMA4G, SERINC4, SERINC5, SERPINF1, SLC27A1, SLC2A10, SLC2A4RG, SLC7A5, SMAGP, SNN, SORBS2, SOWAHA, SPARCL1, STAC2, STEAP3, SVOPL, TAFA5, THOC7, TLX1, TM6SF2, TMEM150C, TNFAIP8, TOX2, TPD52, TRIM29, TRIM62, TSPAN33, VDAC1, VSIG10L, VSTM4, ZBTB42, ZNF414, ZNF837, ZNF853

Column: gkx477_supp.docx-3-ENSEMBL_ID; gkx477_supp.docx-3-Gene_Symbol
Caption: Hrp38/hnRNP A1 did not alter TBPH expression levels directly as determined by Western blot (**Supplementary Figure S1**)  Click here for additional data file
Genes (13): ACHE, CAMK2A, CHAT, CREB5, DGKK, FOS, GNG3, HTR3A, ITPR2, KCNJ4, PLA2G4C, WAS, ZACN
